Paper: PMC4417085
Source: Rummagene, which extracts columns of genes from supplementary tables. Genes are given as human symbols even where the study used another organism, and not in the table's order.

Column: v1.xml-Table_1-Gene_ID
Genes (29): HK1, ACLY, LRPPRC, DPYSL2, CAP1, MDH1, EEF2, ADAM22, KIF5C, HSP90AA1, GNB2, ALDH1L1, NSF, IMMT, DSCAM, CMPK1, CNRIP1, OLA1, CCT7, PGAM1, AK1, ENO1, FH, PAFAH1B1, STXBP1, BASP1, ALDOA, CAMK2A, HSPA8
